Paper: PMC5810293
Source: Rummagene, which extracts columns of genes from supplementary tables. Genes are given as human symbols even where the study used another organism, and not in the table's order.

Column: Table1.DOCX-0-Gene
Caption: were designed using Annhyb software (http://www.bioinformatics.org/annhyb/), possibly on different exons separated by a large (>**1**)  Click here for additional data file
Genes (5): BDNF GRIN2A GRIN2B TBP UBC
